Paper: PMC6438586
Source: Rummagene, which extracts columns of genes from supplementary tables. Genes are given as human symbols even where the study used another organism, and not in the table's order.

Column: ppat.1007684.s010.xlsx-Medium_FIP2_siRNA-_NS_RNA-Gene_name; ppat.1007684.s011.xlsx-E_coli_2h_FIP2_siRNA_-_NS_RNA-Gene_name; ppat.1007684.s012.xlsx-E_coli_4h_FIP2_siRNA_-_NS_RNA-Gene_name
Caption: E. coli-stimulated mRNA expression of TLR4, CD14, NF-κB1, NF-κB2 and TNF (Fig 8C and **S1**)  Transcriptome profiling in unstimulated primary human macrophages treated with FIP2 siRNA versus NS RNA, related to Fig 8.(XLSX)  Click here for additional data file
Genes (586): ABCF1 SMAD5 CXCL13 CD164 GZMK BID MIF RAF1 POU2F2 IL10RA PPIA CD48 IL15 PSMB9 IFNL3 KLRB1 CD247 CIITA C4BPA MAPK1 CD59 CCL13 CLEC6A NFKBIZ IL36R ZAP70 CXCR6 C3 PDCD2 CTSG TBK1 HLA-DPA1 HLA-DRB3 CFH IL18R1 LILRA3 BCL6 HLA-DRB1 LIF TRAF1 IL1RN TRAF4 STAT5B IRF3 CD8B MAPK14 BATF KLRD1 ICAM2 IL27 RAG2 TRAF2 IDO1 XCL1 TNFRSF1B CD19 CLEC4A PDCD1LG2 GBP1 KLRG1 ITGA5 CRADD CD82 EDNRB MARCO CCL5 IFIH1 LITAF S100A8 CD44 CHUK IFNA2 CCR8 FOXP3 MAP4K4 TNFRSF4 IL6R PDCD1 CXCL11 TRAF5 LILRB5 EGR2 IRAK2 MAP4K1 CD8A CTSC ATG10 LAMP3 IL23R LAG3 ITGA6 ATG16L1 CTSS ITGAX IL1R1 IRAK4 IL3 IL32 KLRF2 IL16 IL26 PLAAT4 TNFAIP3 CX3CL1 ITLN1 IL6 PPBP MCL1 TLR3 BCL3 CFP IL11RA SMAD3 ACKR4 C1QB TOLLIP NOD2 GPI CCL19 LY96 ILF3 MS4A1 CD1A KLRC4 SDHA CD70 GATA3 TLR7 LGALS3 ATG5 IFNG S1PR1 CD28 TLR4 CD276 C8G TAP2 HLA-A CCL20 IL21 TNFRSF9 FCGR1A IL2RB CDKN1A PIGR LILRB4 UBE2L3 CCR5 CD96 B3GAT1 LILRA6 PYCARD KLRC2 CD9 CD14 IL18RAP TIRAP CASP1 IL12A CD22 SLAMF1 IL5 PLA2G2A SLAMF6 CD160 IL22RA2 BCL2L11 NOTCH2 CD34 CD274 C4A DPP4 ZEB1 TFRC IKBKE TRAF3 KLRC3 EGR1 IFNAR2 CLU CXCR2 TNFSF13B RTRAF CD79A ATG7 IKBKG CD79B CD36 SPP1 SOCS1 KLRC1 FAS MME LILRA5 PTPRC ARG2 TNFSF4 C8B IKBKB HLA-DOB ATM BCL10 CSF3R IFNGR1 IRAK3 IRAK1 CD83 CD209 ICAM3 ARG1 TIGIT CD40 SLAMF7 MBL2 CX3CR1 NLRP3 KLRF1 LILRA4 ELP1 RUNX1 CCL2 MRC1 XCR1 PDGFRB GUSB RORC FCER1G HLA-DPB1 PSMB7 CFB OAZ1 ICAM5 STAT5A HLA-DMA LEF1 JAK2 NFATC3 PLAUR IL12B BST2 CCR7 KIR3DL2 MASP2 C7 TNFRSF8 TNFRSF14 MAPKAPK2 NFKBIA IFNB1 C2 LTA LILRB1 NCR1 STAT2 CD3E CEBPB VTN GAPDH LILRA1 CXCL12 PSMD7 ITGAE SELE CSF1 CCL24 ICOS PECAM1 IL23A CFI APP CXCL8 SKI ETS1 STAT3 CSF1R CCR1 IFIT2 BLNK PTK2 TNFRSF10C CXCR3 CD1D LILRB3 CASP8 EEF1G CCRL2 CXCR1 TNFSF11 TNFSF12 CCL16 CR2 LTB4R GNLY TRAF6 ITLN2 ENTPD1 BTLA SELL TNFSF15 C1S RPL19 VCAM1 FCGR2C NCAM1 PRKCD IL33R C5 CCND3 SH2D1A TNFSF10 STAT1 MYD88 POLR1G TLR8 DEFB103B PTGS2 CASP2 CLEC4E KLRG2 PRDM1 FN1 LAIR1 S100A9 IGF2R HLA-DQA1 NT5E CYBB CD99 ABCB1 KIR3DL1 ITGB1 CAMP CD7 CCL23 GP1BB PTPN2 ICAM1 CD55 CD53 IFNL2 CXCL2 NOTCH1 POLR2A SOCS3 ITGAL EOMES GZMA DEFB4A STING1 CSF2RB CARD9 TAGAP FCGR2A CD86 CASP3 IL17F IKZF1 CD2 RELB HLA-DMB G6PD STAT4 MALT1 FCGR2B LTF CLEC7A EBI3 C1QA HLA-DRA TAP1 IL4 NFATC2 IL22 TNFRSF13B XBP1 STAT6 MAPK11 TGFBR2 CCL26 KIR2DS1 TNFRSF11A AICDA CD74 IL9 TUBB IL2RA PML LTB4R2 MX1 LCP2 IRF4 NOD1 IFITM1 THY1 CCL8 IL17A CD40LG BAX HAMP TAL1 CR1 IFNL1 IFI35 PRF1 CD4 BST1 NOS2 PAX5 CEACAM1 IL13 CD46 TGFBR1 CFD PSMB8 CXCR4 TCF4 CD24 CSF2 TYK2 IL10 CD6 SLC2A1 DEFB103A TBX21 HPRT1 GFI1 LILRB2 LILRA2 TBP PTPN22 LTBR NFATC1 CD27 BTK TCF7 TLR1 ITGAM IL20 BCAP31 CEACAM6 FCAR NFKB2 IRF5 SERPING1 KCNJ2 CCL11 TAPBP NFKB1 IRF8 CMKLR1 CXCL10 PLA2G2E IL17B C8A CXCL9 CD163 ITGA2B IL2RG TNF FCER1A TNFSF8 IKZF3 NCF4 IL1RAP SIGIRR ADA FYN CASP10 LCK CXCL1 FADD TICAM1 KIR3DL3 PTPN6 SELPLG CDH5 PLAU CTNNB1 PDGFB TGFBI CUL9 ICOSLG MAP4K2 MAF IKZF2 CTLA4 IL6ST CCL15 MBP IRF1 MASP1 IFI16 CD81 ABL1 AIRE GPR183 CCL18 KIR2DL1 ITGB2 CEACAM8 CD58 TNFRSF17 CLEC5A CD244 TLR2 TNFAIP6 CCR2 DEFB1 HLA-B ZBTB16 CCL3 CD3D PSMB5 TGFB1 IL21R ARHGDIB JAK3 IL4R GBP5 C6 MSR1 IL18 KIR2DL3 JAK1 CD5 IL7 HRAS CCL4 KLRK1 HLA-C IL2 FCGRT POLR1B MUC1 PSMB10 IFNAR1 ICAM4 TLR5 FKBP5 TLR9 IL1A CCL22 TP53 CCR6 CD80 SRC HLA-DQB1 IL1B KIT PTGER4 AHR HFE KIR3DS1 IL13RA1 IL19 HAVCR2 ACKR2 GZMB RELA IL12RB1 RAG1 ATG12 PTAFR IRF7 BCL2 IL1R2 BATF3 TNFRSF13C CCL7 B2M IFNA1 DUSP4 NFIL3 IL7R PPARG CCR10 PSMC2 IRGM C1R ADGRE5 CISH SYK FCGR3B C1QBP ITGA4 MR1
